Paper: PMC12167060
Gene lists read by software from the paper's tables and supplementary files (Rummagene). Names were converted to human gene symbols, whatever the organism studied; row order is not kept.

Column: mmc2.xlsx-Sheet1-Gene
Genes (166): DPP4 PLCG1 HS6ST1 NRARP PLXND1 PDGFB KDR TPM1 AMOTL2 PDE3B SDC1 SEMA3A CALCRL GPX7 FYN PYCR1 MMRN2 EPHB4 OXR1 SYK DOCK4 SH3KBP1 PRCP NRP1 PRKAA2 EPHB2 PTPRB ITGB1BP1 SOX18 ITGA5 CORO1C SEMA5A TGFBI MMP2 GATA2 CSPG4 ZFAND1 CCN2 PDGFRA COL8A1 F11R TNFAIP3 CYP1B1 FLNA THY1 EGFR SOX17 ATF4 SELENON VASH1 CCS WDR1 IRAK4 SPNS2 RASIP1 PPIF COL3A1 DDIT3 TIE1 GJA5 FMNL2 KIT AXL CEACAM1 MAPT TRPA1 POFUT1 AUTS2 WWC3 TIAM1 PDLIM1 TSPAN11 COL5A1 MEF2C PECAM1 JAG1 LEPR HOXA5 VEZF1 RNF213 PEX2 CPEB2 ITGA6 EMCN NOTCH1 EGFL7 DCHS1 GPR4 PLEKHG5 NET1 MAPRE1 ITGA3 ID1 MRTFA MCAM FOXC1 EFNA1 C1GALT1 SH3BP1 CCN1 VEGFB PRKCA CLEC14A FLT4 MDM2 HSPA1A ERAP1 EXT1 MAPK13 APOLD1 SEMA6A IL17RA IL18 PDGFA FOXO1 VAV3 CDH2 JUN FOS ANGPT2 DDR1 PIK3C2B COL18A1 DLL4 LOX CEMIP2 LOXL2 NOTCH4 PREX1 GPX1 GDF6 HEY1 PDE4B TEK EPS8 TNFAIP2 GREM1 HIF3A NOS3 KANK2 SIRPA SYDE2 EDN1 MSMP ATP13A2 NTRK2 CHCHD2 BBS4 PIK3CB ALDH3B1 POMGNT2 HSPA1B SLC12A2 NAXE EFNB2 SLC25A24 ANXA1 DDIT4 JAM3 TGFBR3 SNCA ANGPT1 HBEGF PRKCZ FLT1 MAPK7

Column: mmc3.xlsx-Sheet1-Gene
Genes (112): COL4A1 OPTN EGFLAM ADAMTS18 KRT18 PPP1R13B NOX5 UACA CDH2 IGFBP3 SLIT2 LEFTY2 SMOC1 PRKCE HSPG2 LAMA2 COL16A1 GPC1 CXCL12 BCL2L1 CHRNA4 BCL11B CYGB LTBP2 FMOD MYOCD WNT2 TGFB3 DDIT4 SRXN1 AQP1 FOXO1 COL5A2 CNR1 DIO3 TPM1 COL23A1 SULF1 MSX1 PDGFRA BRINP1 SST ZBTB16 TFPI2 FOXL2 LRIG1 GDF10 TCIRG1 NHLH2 S100A10 ANGPTL4 TSPO PDE3A ADAMTS19 MSRA HTRA1 SORT1 JMY PEG3 EPHA7 EMILIN2 WNT5A PTPRN PLAT MATN2 TNC IDH1 VEGFA RYR2 NDNF FREM1 SERPINE2 CRYGD COL13A1 E2F2 CYP1B1 GAS2 GFRA1 LAMA4 ADAMTS17 CHAC1 CSPG4 NEFL COL3A1 CTHRC1 COL6A3 IGFBP7 ANGPT1 FOS TBX2 CDKN2A TGM2 IGFBP5 EGFR NID1 FREM2 TGFBI CYP26B1 ADAMTSL2 WNT5B TGFB2 PHLDA2 CLU FOXC2 CHCHD2 BCL3 ADAMTS4 BGN COL5A1 ADRB3 LAMC3 FOSL2
